Paper: PMC10300554 (part 1 of 2)
Source: Rummagene, which extracts columns of genes from supplementary tables. Genes are given as human symbols even where the study used another organism, and not in the table's order.

Column: mmc6.xlsx-CD4-Unnamed_7
Caption: HCs in CD4+ T cells, CD8+ T cells, and monocytes, related to Figure 2, **Table S6. Differentially expressed eRNAs between AS patients and HCs in CD4+ T cells, CD8+ T cells, and monocytes, related to Figure 2**  Table S6. Differentially expressed eRNAs between AS patients and HCs in CD4+ T cells, CD8+ T cells, and monocytes, related to Figure 2Output of DEseq2 analysis, significant eRNAs defined as padj <0.05 and FC > 1.5. Spreadsheet sheet name shows the cell type. Peak.name, position of eRNA; baseMean, normalized count values; log2FoldChange, log2 FC of AS vs. HC; lfcSE, standard error of log2FoldChange; stat, Wald statistic; pvalue, Wald test p-value; padj, Benjamini-Hochberg adjusted p-value; ProxGene, nearest coding gene; dist, distance to nearest coding gene
Genes (1789): PLK3, GIMAP1-GIMAP5, NAB1, PABPC1, ZNF395, SDHAF4, SPATA13, TMEM176B, UBC, TMEM131, RNF19B, IL24, MAN1C1, SFSWAP, ZFP90, CDYL2, GIMAP2, EPG5, EPS15L1, CFAP126, SMARCE1, GLI4, FLYWCH2, RASSF2, IL10RA, SP140, ADGRG1, SKOR1, TSPAN15, SPACDR, TMEM127, ZBTB7A, RPS21, FNDC10, RMP64, KCNH8, TRIM69, TUBGCP3, SCRG1, EEIG1, KCMF1, RHOH, SNRPB, SLC25A17, CREB1, KDM7A, IER2, SKP1, FXYD4, TMX1, ANXA2R, C9orf57, HKDC1, ZNF689, NOG, HNRNPA1L2, TAS2R40, XKR6, ZBP1, PRNP, ITGAM, PRKACB, CRELD2, RAC2, MAPRE2, MLLT3, TET2, GOSR2, ANXA2, YY1AP1, IFI44, GOLGA5, H6PD, GPR61, CPQ, MND1, UBE2N, TBC1D31, RPS20, RXRA, GOLGA6L9, BIK, SBF2, BCAR3, MAP3K7CL, GTF2E1, CD69, FGFBP3, FAM107B, RGS10, GIMAP6, MTMR3, MTRF1, CYLD, TRIM43B, ARHGEF19, EIF1B, TAMM41, ATXN1, BMP8B, RMND5A, HIKESHI, KLHDC10, HMGN4, NIPAL1, CCR7, H3-5, CD34, AP5S1, GBP3, CPLX2, PDP1, ZNF431, EIF3F, LSAMP, MRGPRD, MPZL1, ZNF518B, CAMK2G, MCM9, HMGB1, SLAMF1, LGALS16, GOT1, SP2, ZC3H12D, KIFAP3, FUCA2, DHX37, ACKR3, ABLIM1, SNX6, GALNT18, ZNF606, HAUS1, OVOL1, STK25, WNT9A, S1PR1, RALB, FKBP4, MTURN, GOLGA6L4, TNIK, ODF1, RAB10, CHMP4B, PLXNC1, TSPEAR, GRAMD2B, GPR65, PSMG2, ABT1, ATAD3A, UBALD2, WIPF1, GAPVD1, SUN5, ZNF253, CCDC32, NMT2, PTGER2, KCNJ1, AMZ2, RUBCNL, GOLGA7, DDX1, LGALS3, OXR1, KIF1B, NGRN, STX2, SIGLEC1, PRKCH, PCDHGA1, IPO7, MRPL46, TAC4, USPL1, LCMT1, HCAR1, VDAC1, SFXN1, RNASE12, NIPAL3, BPGM, YTHDF3, NEUROD2, DYNLL2, ITGA6, FNDC5, KDM5B, RAD23B, JAM3, CLEC18B, ZNF652, SESN3, PATZ1, WDR1, KRT73, ZDHHC11, KIFBP, IL36A, PDE9A, LIM2, ST3GAL1, NDUFS6, NR1D1, HRH4, MYBL2, MOB2, DEK, MRPL14, TRPA1, SLC2A3, FMNL1, LYRM7, ANKRD31, HNRNPLL, CCDC170, BNIP3, TNFRSF1B, SAMD4A, CLHC1, NAIF1, NDFIP1, MTFP1, MYOT, ZNF778, ASB1, RGS1, SNAP47, C18orf63, ZFAND2A, RPS15A, RNF157, HAVCR1, MFSD1, ZNF143, PIEZO1, MAU2, SPSB1, GCNT2, ZNF561, IFNL3, SP100, NIPSNAP1, GLIS2, DNAJB5, ZRANB1, DYNC1H1, ARL11, TCP10L, CARD11, MAP2K3, CALM1, SCUBE3, ODC1, FAS, TCAF1, IRF2, FGD2, ZNF266, SPEF2, B3GNT7, SAXO6, TTC32, NUFIP1, TANK, RBPMS2, BARD1, PCBP1, RPL38, AP1G1, SIRPG, DNMT3A, RTP5, EDN1, TNS4, ERGIC1, ENAH, C3orf38, EEPD1, CALCOCO2, TMPRSS13, ARHGAP11B, MEX3C, THAP12, LINGO2, CWC27, PTH, EIF4EBP1, TMEM35B, ASAP1, XTBD1, EMB, MFNG, ZBTB21, VPS13B, PHF21A, SERTAD3, ZFAND5, GPRIN3, NCAPG2, AZIN1, C12orf76, CASTOR1, SLC9A9, DPH5, DYNLRB2, SLC25A38, MIF, CD53, TPT1, EPM2AIP1, FOXK1, GPR155, P2RY2, TMC3, UBE2I, MEF2D, JUN, AMHR2, YPEL5, SLC25A45, ACER1, CMIP, SEMA4D, PRR14, TUBB1, CIMAP1B, LRRC27, ARF6, DNAL4, PIM3, YWHAB, USP3, CHST15, LMNB1, ZNF766, SEMA3G, ZC3H12A, LRRC28, VEPH1, URB2, MBD2, FCHSD2, WAC, GIMAP7, CTHRC1, HIF1A, MIA, TFF3, ITGB2, CYTIP, PRB4, CPOX, FOXP1, CEP68, SP110, NUP210, ARIH1, CTCF, DDIT4, NPIPB7, PDGFRA, ZFP36L1, NBPF10, SLC2A11, RNF112, HS3ST1, CCDC88C, MMP14, KLHL5, SLFN5, FBLN7, AGAP5, CDT1, LRRC8C, RPP40, RAPSN, AP4E1, MKRN1, OR2B2, ZNF594, NAA40, CDH17, RNF168, MRPL55, MAPK14, MRPL1, NRROS, ACKR5, NFX1, AQP2, TIAM1, LRFN1, ADAMTS17, LSM3, ZNRF2, ZNF697, SERP1, BATF, ZNF623, TBX1, RNASET2, RABEPK, PPP1R26, ZC3HC1, ARHGAP25, DYRK1A, ADIPOQ, YWHAG, GALNT9, CTSH, PEMT, N4BP2, FAM86B1, IL1R2, ZNF496, UCP3, PTMA, RPSA2, PAXIP1, CPPED1, EEF2K, KLRB1, TNFRSF8, PURB, CYP2A6, KRT2, OSBPL9, MAP3K1, GPR148, LRFN2, B4GALT1, MAPK1, EXOC2, SRSF12, GSG1L, TSPAN5, PPARD, TTC9, SEC61B, ZSCAN23, POFUT2, SPOP, FOXI1, BFSP2, KIAA0586, SLC5A4, TUBD1, LRRC9, ZSWIM4, UPP1, ARL3, EYA3, SFRP5, NSUN4, GPD2, TPRG1, SERPINB1, HERPUD2, AFF1, LHFPL7, TCAF2, KAZALD1, PKDCC, RNF223, TMEM185B, VXN, SLC35B1, MRPS5, DRD3, UNC93B1, PAQR7, IRF8, PAPOLA, PRKCA, TAB2, PCBP3, AKIRIN2, DENND2A, BAK1, ING1, ARHGEF18, RAB7A, CLEC12A, ZNF724, NEMP2, ENTPD6, KLRG1, TMEM235, DNAJB6, FBXO21, SMARCA2, FRG1, PLGRKT, BCL11B, PPP1R2, KIAA0232, SPINK7, KRCC1, ERAP2, CUL4A, ZAP70, ATP6V0A1, LTBP2, LRRC37A3, SLAIN2, H3-3A, LSM4, CLUH, ADGRE5, KCNIP1, IGH, SMIM13, NEDD9, SNX19, SMARCC1, GRB2, MOB1A, IQGAP2, RABGAP1L, SLC38A2, MCL1, RAPGEF6, ICE1, NRARP, LRRC8B, FHIT, GNRHR, NEFL, TENT4A, FBXO32, WRNIP1, DDHD1, DOK2, SPMIP3, PML, RNF135, EIF2AK1, GTF2A1, UBE2D2, NIPBL, MAPK13, COX20, MAP4K3, SMIM24, ZNF287, DEDD, AGPAT5, NT5M, FCGBP, TBC1D21, SPAG6, UFL1, FAM241B, WWP1, CPT1A, ATG3, KLHL9, ZNF541, LSM14A, MACO1, ETS1, HES6, AP3S2, CD58, OR5B21, AMER3, TBC1D1, REV3L, CRISPLD2, UBE3C, SYS1, UST, USP46, NEMF, GJD3, GRIN1, NF2, IL7R, MYH9, TRIM7, ARID5B, CIMIP5, SELENOT, TRIM44, PIK3CD, LRP8, SLC10A7, OR1F1, SP1, ZNF217, EZH2, C1GALT1, PTPN2, WDR4, EEFSEC, KEAP1, ECRG4, DNAJA2, CCL17, DUSP6, KLF2, NBPF8, DEGS2, PPP2R1A, FAN1, ZNF516, SOST, DYNC1LI1, ZBTB11, MGAT5B, ARMH4, NIPSNAP3A, KDM4C, LETM1, SFT2D3, FGD3, CDC7, OR52K2, ARK2N, TAF12, EBLN1, CREM, DNAH1, PMS2, PRSS22, TXNRD1, MXD3, SLC16A1, EREG, OAZ2, SINHCAF, LITAF, MYC, ZNF592, SOD1, STIP1, KCNK9, OLIG2, PSD2, KLF3, SPAG9, CCDC179, DARS1, ENO1, MYCBP2, BABAM2, CCL5, TNFAIP3, DTNB, LINGO3, TAGLN2, PPIL4, KLF11, CCNL1, SLC16A12, ZDHHC8, AQP7, OTUD1, CEP192, IFT81, HLF, RPLP1, RPL21, PHLDA1, TMEM65, CDC27, TARS1, NOS2, SLC52A1, PDK1, SELENOW, HERC1, BTG2, GARIN4, GPAT4, NLRP3, XYLT1, FOXE1, DISP1, NCOR2, CYP1A2, PGLYRP1, IER5, AK2, NARF, IFNAR2, MRTFA, CCDC12, HSBP1L1, RAP2B, CXCR5, UCK1, CTDSPL, PRXL2B, PIM1, GZMA, SLC25A19, TMEM177, THBS4, EPS15, GIMAP8, TPP2, SIRPA, AGRP, MAP7D1, GFI1, SERPINB6, CLU, XYLB, CHN1, RBX1, RAD54B, HIPK3, PRORP, SGMS1, DUSP5, RPN1, PPY, RNF38, PCGF3, CLIC5, MSL1, SLC30A1, UQCRHL, CHIT1, TBC1D22A, ZBTB44, WDR75, UBP1, ZNF678, KDM2A, TFAP4, MMAB, TRPM5, MREG, APOL2, SC5D, TMEM45B, PCF11, SKAP1, PCED1B, IFNL4, OTULINL, EIF3A, MGAT4A, HSD17B12, CMTM8, TENT5C, FAM111A, EBF4, KCNN3, FHIP2A, CDC42EP3, EVA1C, PDLIM7, CCDC88B, ZNF596, SEC23A, MAN1A2, ARC, SFTPB, SP3, COA6, ARFGAP3, ARPC5, TNFSF4, AUTS2, ZKSCAN8, SORL1, CDS2, TMEM154, GUCY2C, FXYD5, ARRDC2, PDIA4, RUMY4, CNOT10, LAMA3, IL26, ATF1, CHST2, YTHDF2, ACSF3, CTNND2, TMBIM6, NBAS, UBAC1, ZC3H8, ALLC, NLRP6, NUP93, RPS6KA1, CHD1, SPCS3, MAP2K2, CHD7, EMSY, EGFL7, TARS3, ARHGAP39, CUL2, IER5L, DYRK2, GPD1L, KHDRBS1, COQ7, DTHD1, ASRGL1, OSBP, SEL1L, TRIB2, DDX11, ZNF565, MKLN1, SPARC, SWI5, GLRX3, PDCD6IP, CYP2A7, GFPT1, RPS12, CHORDC1, KCTD6, GTSF1, SRGN, NRGN, MOB3A, NANS, MSTO1, TRIM62, PARP11, FAM20C, ANXA3, ZNF12, GPIHBP1, PRP4K, MGAT1, POLR2A, ITGA4, HS3ST3B1, DCPH1, TMEM131L, RAMP1, ZDHHC19, LCP2, DHX34, SYNE3, PTPN18, PSMB1, GOLGA6L7, CISH, NOL6, CD5, NLRP2, NFE2L3, SLAMF6, CLDN9, CCR8, KIF2A, RUMY2, PTGDR, FKBP6, DUSP1, NEURL1B, DUSP2, PNPLA8, PTS, SLC20A1, TGDS, LGALS14, LY86, CHRNA1, CHST5, XBP1, GBP5, RPL24, KCNA3, IQGAP1, TMEM252, ZNF763, ATP6V0A4, FBXW7, ZNF627, OR2L13, OSBPL3, MED4, IRS2, CIPC, PDE5A, CDC5L, ELAVL1, ALG14, SLC35F5, CD47, LNX2, DHX35, NFAM1, EIF4E3, NOC4L, MMADHC, RUNX3, CYP2F1, KCNE3, RIPK2, DNAJB1, PPP1R21, NFKBIZ, IMPA2, MED27, GPR35, FOSL2, IGLL5, AKTIP, TNIP3, ZNF407, DCP1B, PRSS38, NFATC1, ZNF136, EEF2, ZCCHC7, TTC6, CD48, VSX1, IDNK, OOEP, DUSP22, MAN2A1, SCGB1A1, PIK3IP1, CD14, NNMT, GPR20, ARHGAP17, ZNF79, GGCT, STX18, RRP1, LIAT1, KLRC4-KLRK1, KLHL33, VIRMA, SOCS3, SLC19A1, LDLR, NEFH, FMC1-LUC7L2, RASA4, CARD8, SRL, BTN3A2, ZNF35, PLEKHF1, BDH1, PYGB, IFI6, MALT1, SPRY4, CERS6, WNT7A, SYPL1, EDEM2, QDPR, ARMC1, DAG1, ARL4C, ITPR1, SCIMP, MRPS26, PTPN4, NUBPL, XPNPEP1, NBPF9, MYLIP, DNAJC12, HEATR6, RAB4A, CNST, TIAL1, CEBPB, SLC9D1, RUBCN, PAK2, FOXJ2, HMGA1, TREML2, POU3F2, METTL4, CD7, CSK, DLST, SH3TC2, MCM3, CRIPT, GTF2F2, SH3RF3, HHIPL1, SNX32, CHCHD3, ARID5A, MED10, DMXL1, KMT2E, GLS, RCL1, NDUFB4, ZNF787, GTF2E2, WDR89, CRYGN, RSL24D1, C2orf42, GRHPR, DOHH, HIVEP1, ARMH1, C5orf15, MLNR, C2orf76, RNH1, KBTBD8, PELI2, ENPP7, VANGL2, ZNF236, C7orf25, C12orf75, GLTP, BRSK2, C1QTNF7, CHRNA9, PDS5B, NKX2-2, NINJ2, C2CD5, AKAP13, ZDHHC21, ERMN, PROC, SKI, ANAPC16, EIF3L, COPS8, LARP1, HYLS1, TTYH3, SULT1A3, IRF2BPL, IGFBP3, CERS4, MRFAP1, HCRTR1, GGTA1, SMC3, CELA3B, CX3CR1, CNFN, SLC1A4, DNAJB12, CLEC6A, SNRNP35, CES4A, TTLL1, TNFSF14, CBS, PLLP, NEURL3, RAP1GAP2, CRYBB3, GLRX, MEOX1, YY1, WNT7B, OR2T5, BATF3, GPR15, SPEN, SHLD1, CRACR2A, RNF138, POMZP3, EIF3G, SLC14A1, DCUN1D5, PPTC7, SLC1A3, DIPK1A, TMPO, TRAPPC8, HEMK2, FGF14, VIM, ACTN1, UBXN2B, ADPRHL1, POU5F1B, FAM187B, PLXNA1, NDUFV2, SND1, RAB17, BRD1, PROP1, TIMM29, INAFM1, CST7, ISG20, SLC46A2, GPR55, ROPN1B, CRTC1, C19orf12, GGTLC1, MBD5, GH1, CELF2, NRN1, LYZ, PMFBP1, RPAP3, CST5, MRPL17, APOL3, ZNRF3, MAD2L1, ELOVL5, CMTM6, OLIG1, MRPL28, HRH2, FBXW11, FABP2, CBX7, KANK1, VAV1, FASTKD2, TMEM250, GRAPL, JAK1, PDGFB, AUH, RAB35, ZNF648, GNGT2, ISOC1, CDK5RAP1, ATP6V0E1, GLDC, CRTC3, SNX13, RBM20, RBP2, NOCT, TNN, MZF1, BTG1, DGCR6L, FURIN, CYGB, RASGEF1B, THEM4, ZBTB18, MYO10, C5orf58, ARHGAP35, HIVEP2, IL20, LRRC8D, CA6, CHSY1, CALML6, ARL17B, MRPL58, PREP, CACNA1A, GDPD5, AKAP1, HAPSTR1, NPIPB15, GPATCH4, VWF, DGUOK, ADA, PTGR3, FOS, TNFRSF10A, PSMD7, PEBP4, SEC11A, VWA8, C19orf47, TRDMT1, LCN12, ERI1, DNAJC5B, HACL1, APOD, SLC24A4, CCNI, ALOX5AP, ETV6, MDGA1, GRK5, IFT57, ENPP4, SLC6A3, UQCRC2, UBE2J1, ASGR2, CSE1L, OSGIN2, TRA, POU1F1, PLAC8, ZCCHC2, CA13, TOX, SEMA7A, GALM, PRKCQ, TNFRSF10D, KLF9, TBX19, C16orf96, SIRT4, GLG1, RAP1GDS1, TMCC1, ZNF184, HLA-G, GDF11, CCND2, FLVCR2, NCAPH, RHOB, TICAM1, OR1J2, F10, ANKRD9, PBX4, GPR132, ATP5MJ, IGIP, PTGS1, RASA3, RCSD1, TBC1D5, STK17B, DUXA, THEMIS2, RPS14, CYSTM1, SMU1, ZNF23, CD180, TIPE1, TOM1, CD2AP, PCP4L1, ATG16L2, NR4A3, EIF4A2, NUP50, ACSL1, GNA12, GRID1, GNG8, POU2F3, PSMC4, RETREG1, PILRB, GAP43, MRPL48, C5, SOX8, IKZF1, NCF2, GTSF1L, H2BC13, BTLA, CCN5, NSFL1C, CD6, CANT1, PRXL2C, GATA3, CRYAA, CYTH1, CD3D, GRPEL1, TEF, SDE2, BOLA2, RABGGTA, TET3, NMUR1, BUD13, CFDP1, FAM153A, TXLNB, RSPH3, OR2V2, KLHL36, TAGAP, SLC35G3, FBXO38, FBRSL1, AVL9, ABAT, CEP170, PFKFB3, OCM2, CBY3, PPP1R9B, TRAF3IP3, YWHAZ, CAPN2, RPSA, SLC38A1, UBE2H, NMD3, CA4, TRB, BIRC2, DCHS1, BICD2, EIF1AD, CCDC83, PDCL3, CHST12, ATP2A2, TNFRSF14, CALML3, SBK1, IRF2BP2, AFTPH, C14orf132, ITGAX, JUP, KLRF1, PPP4R2, CEACAM21, TGS1, PARP15, ABCG1, HMGN2, AP3M2, ATF3, AMPH, WAPL, GPR88, NFKBIA, TTC39C, SLC16A5, FBXW2, PRKCE, TRIT1, DDI2, EFL1, ZFP69B, RGCC, HNRNPF, TRMO, IL22, B4GALNT4, REEP3, TMEM230, PAPOLG, MVB12B, FKBP5, BIRC3, ANKRD26, SMN1, IL19, THG1L, ZDHHC18, MYADM, TMEM106B, CHCHD5, ZNF77, GPR68, HLA-C, FLOT2, ANKRD46, ARHGAP5, SEC24B, TMEM18, INSIG2, TRAPPC9, SCARF2, CRACDL, S100B, GRK1, MT1A, PLCB2, GPA33, PAG1, DUSP29, AMD1, ANXA6, SLC37A1, HK2, UPK3B, PSMF1, ATP6V1C1, ATP1A3, DRAP1, ASL, KCTD15, PAK4, EFCC1, SERPINB9, TMC1, DYM, BAG5, CNTF, NBPF14, ST6GAL1, SAMHD1, LMBR1, CCR4, VPS26C, NFATC2, PGBD2, ADAM33, POLR3K, UTP11, LIN7C, MAPKAP1, KIF21A, AOAH, TANC2, RHOT1, TEX44, SEMA4F, ANKRD55, LDHA, SPATA3, AP2S1, LY96, CRHR1, BRF1, CD2, SIK1, KCTD7, PTH1R, NCEH1, ATXN10, OSBPL8, GOLGA7B, NARS1, GORASP2, WIPI1, KLF12, RAB18, SLC41A1, GIMAP4, PTPRC, CD28, SUB1, ITPRIPL1, SLC39A13, TBC1D19, ITFG1, AHDC1, CD2BP2, NRP1, DOP1B, ERMP1, CKS2, ZFP36L2, ALKBH5, CCDC200, WWOX, VPREB1, NDUFV3, CFAP418, IL17RA, SMIM3, ZNF80, ICOS, IQSEC1, ZNF777, RRS1, LRIG2, CPSF6, NAPG, HPS6, FAAH, GPAM, PIGZ, UBL3, AVP, GRAP, CD83, SFPQ, FMOD, MYL9, TSPAN2, H3C14, FLACC1, ZNF429, RUFY1, CACUL1, TMSB10, GAB2, CD82, HDAC11, ZNF883, OR6S1, WSB1, YWHAE, KNSTRN, CLEC2D, FAM8A1, CAB39L, SPATA31G1, NICN1, PPP1R35, NECAP1, FBXO8, SAMD8, AMN, SLC7A5, GPCPD1, GSDMD, MRPL36, HMG20A, VCP, RFX3, PPP1R15B, MFHAS1, NACC2, ABLIM2, PDHX, COL6A3, U2AF1, SEC16B, ADGRF3, ERAP1, TRIM35, RBM15, SLFN11, KCNA2, ERICH6, CATSPERB, SERPINH1, TTF2, TOR1AIP2, IFNG, ZBTB20, TASOR, RFX2, CCDC90B, ANKRD11, CREB3L1, IL17REL, KBTBD13, PIGV, KIF5B, EED, SNX10, CXCR4, COQ2, PACSIN2, MFSD6L, PI4K2B, STX11, INKA2, PLIN3, TNFAIP8, ACBD3, MGME1, LMX1B, IMPA1, CLEC18C, GZMM, MAP4K4, SLAIN1, VPS53, BCL7C, OTUD7A, FAM53A, ARRDC3, GADD45G, CCDC57, STIM2, PRRC1, LAX1, CTSB, FBXL20, COMMD5, ATP6V1B2, ANXA1, NPTX1, EGLN2, TMEM14A, MUL1, F11R, H2AC19, DTWD2, ZNF629, NAA38, SHQ1, COPG1, MYOM1, PITHD1, PARP8, MPEG1, VTI1A, LDLRAP1, RNF187, ARL14EP, CCDC167, UTS2, TXN2, GNPDA1, RMI2, SLC17A5, PRDM12, TULP4, WNT11, EDAR, ECI2, LRATD2, HECA, CCDC18, SLC12A2, RHEX, BBC3, TIMD4, TOMM20, ADCY3, RREB1, NUP42, SPRN, NPAS1, SLC35A4, TRAF1, C11orf96, TICAM2, H1-1, PLEK, NT5C1B-RDH14, CASP12, TMEM123, EML4, ENDOD1, ACOT6, NEU3, CCL27, PRDX6, KIAA2013, HPCAL1, PDCD1, KYAT3, IL12RB1, MBNL1, RRP7A, IL6R, USP4, KLF6, SELPLG, AXIN2, TEX29, SH3BP5L, IFIH1, TACR1, RPL39L, LRFN3, RLN1, FBXO15, NSMCE1, CCDC180, ACTR3, UXS1, NCK2, MFSD11, CD226, SRSF1, FAM78A, CDK17, TMEM216, MPHOSPH6, STARD13, SUCLG2, MCM5, STING1, FRMD8, RUMY1, SMIM15, PNPLA6, MDM4, KRT8, CHD9, SLC35C1, CDKN2AIP, GPR19, POP1, LRRC37A, ARL5C, CDC25B, COXFA4L3, MRPL45, TMEM201, COPB1, DEF6, LSR, LMF2, CSNK1D, ITPKB, DDX47, ARID3B, ZNF692, ITM2B, ALDH1A3, CD300A, SPAG4, HOXC4, TESPA1, STRN, AP5B1, GML, TOB2, GNAQ, BICRA, ZCCHC24, SQOR, AKAP11, HAAO, BCR, MRPS6, CPT1C, APOBEC1, CYP11B1, DR1, COA7, GLB1, GPR150, DLL1, CYTH4, MAP2K6, RBL1, METTL2B, ZNF337, PRR18, TRAM1, CAP1, CERK, MBLAC1, MACROH2A1, ASPG, GMPS, SRCAP, KLHL6, SPON1, MICAL3, OSTF1, PTPRH, CTLA4, RBAK-RBAKDN, POC1B, OR2S2, NIN, CD9, SLC25A24, CKAP4, YPEL2, TRIM2, TRAT1, DLL4, H4C8, GLT1D1, CCNE1, ARHGAP12, PPP2R5A, SH2B3, ASH2L, TTC7B, DEGS1, FAM209B, SRGAP2B, NACA, ZPLD1

Column: mmc6.xlsx-CD8-Unnamed_7
Genes (1960): GPR12, KRCC1, GTF2E2, ZKSCAN8, CTSS, SMC3, GOLGA7, CMTM8, TPTE2, SLC20A1, CALCOCO2, TRIB2, DYRK2, KLRF1, SNX19, STX18, EIF1B, LRRC37A3, EXOC8, TEC, SDHAF4, SH3BP5L, EEA1, ZNF561, EEFSEC, GIMAP1-GIMAP5, SEMA4F, SMKR1, GRK1, CREB1, ITGA6, ZCCHC7, NUDT9, ZBTB16, IKZF1, TANGO6, AVP, DEGS1, RSL24D1, PPP1R9B, PRXL2B, AQP7, OSM, MAPK13, FCRL3, RIT1, OSBPL5, CLHC1, GAPVD1, EIF1AD, OSBPL8, LYN, GPR55, USP12, NMUR1, YY1, SKAP1, ZNF407, SIGLEC5, PTH, SMIM3, PSMD1, MED18, AP3M2, SLAMF7, KEAP1, OR2S2, PSMB1, RPS21, KLF2, CATSPERB, RNF166, GRAP2, CAB39L, TAGLN2, TOP3B, USP22, CPT1A, NBPF14, FMNL1, ST3GAL1, TXNDC16, GRPEL1, UBE2I, HAAO, MBLAC1, STARD7, FAM153A, NIPSNAP3A, RIPK2, RUBCNL, SGCD, LSM3, MACO1, GALNT2, COPB1, ZAP70, DTHD1, CD48, FAM111A, CEP170, H3-5, CDH17, TET3, IMPA1, PIEZO1, GZMB, GPR148, OR2L13, CENPA, CBY3, SP110, INSIG2, ARK2N, FAM107B, AFTPH, TBX19, CDKN2AIP, GNG7, TNFRSF8, PRR5, MLPH, IQSEC1, SKP1, MYBL1, CD53, CHST5, WDR1, ANXA2R, ARMH1, RAD51B, TMEM154, EREG, PPIF, GIMAP2, MMAB, RMC1, ZMYND8, RALB, PRMT2IP, PAG1, HAUS1, NUP50, ATXN10, MYOT, PTGS1, CHD1, FOXN2, ING1, REV3L, DRC8, RASGEF1B, OR2V2, CLEC18B, ZDHHC21, TAF12, CD2AP, AHDC1, ZNF77, WDR4, KATNAL1, KDM2A, RASGRP1, TBC1D21, AKAP11, BTG2, ITGB3, MAD2L1, GAP43, BPGM, ETF1, TMEM127, MIF, ARMH4, CLEC12A, FOXJ2, MRPS6, ATG3, CRIPT, ARHGAP17, VPS13B, SLC25A45, SHOC2, FLNB, IL22, MRFAP1, BRSK2, TXLNB, CMA1, FAM169A, BAG5, CAPN2, OTUD7A, CIMAP1B, PILRB, EGFL7, NARS1, PLK3, ATF1, CD47, RGS10, AP2S1, SLC35G3, CMC1, SPINK7, CPT1C, RGS1, TMEM250, ZNF678, GATA3, CYP2F1, CYP2A6, GTF2E1, UXS1, MFSD11, DHX35, HSD17B12, TMEM239, R3HDM1, SRL, TICAM2, BAK1, CUL2, TIPARP, IFT81, SH3YL1, GH1, RAB38, BPTF, JUP, CCNL1, PTGR3, CALML6, FOXD1, RPS6KA1, CRTAM, PCED1B, CDT1, SND1, DOK2, FBXO30, RTP5, UQCRHL, DHX37, LYPLAL1, SQOR, SC5D, CST7, ACTN1, PI4K2B, ENO1, ZCCHC24, IFNB1, CCND2, CACUL1, NRP1, LLGL1, ZNF689, PAXIP1, GPR35, LRRC27, RHOH, FNDC5, CEACAM21, GOLGA7B, MTMR3, MRPS9, ATAD3A, TIMD4, PRKCH, IVL, PIK3R5, DLST, ACOT6, PIM1, CCDC167, CEBPB, TMCC3, DCAF13, UBE2H, TRA, PRMT2, TUBD1, GTSF1, PABPC1, RASA3, C2orf76, OR6S1, CREM, LRRC28, APOL3, CNPY1, ZNF786, SLC16A12, ATP2A2, KCTD6, TFAP4, IL19, MAPK1IP1L, SIGLEC7, MGAT4A, NEURL3, ST3GAL5, IFNL4, N4BP1, PKNOX1, COXFA4L3, RAD54B, LCMT1, ZNF763, INPP1, KIAA2013, HIGD1C, FCRL2, CRHR1, KLRG1, TASOR, SWI5, KRT73, GNAQ, CEP192, CCL4, SFXN1, CYTIP, SERPINB6, SMIM15, GPAM, ITFG1, RNF130, FURIN, AVL9, KYAT3, RABGAP1L, NMD3, FMC1-LUC7L2, MLLT3, HPS6, WWP1, VPREB1, CDS2, DEDD, SLC1A4, CLIC5, OTUD4, POFUT2, CXCR5, TPT1, ZFAND5, PML, FAM220A, DERL3, ERMP1, PIK3CD, SCCPDH, SRSF12, CYLD, BCL11B, COMMD5, ARL17B, KLF3, NPBWR1, KLF11, ENPP4, ABLIM2, WRN, NCKAP5L, SPATA3, ZNF627, NDUFV3, STX11, RBL1, CCL17, CRACR2A, SMIM24, C17orf67, FOXI1, C1QTNF7, ARRDC3, RUMY1, IFIH1, AFF1, H3-3A, SPATA31G1, TTC9, GOT1, SAMHD1, USPL1, ZNF266, YWHAZ, INKA2, STRN, IGLL1, TEF, TPRA1, BABAM2, DUSP1, MFHAS1, TRB, YPEL2, SPATA13, DNAJA2, RPAP3, TMEM235, SAMD8, CHD9, MGAT3, CEP68, NRARP, ZBTB21, ICA1, ITGA4, KLRB1, ADAM33, RAB17, PRR29, TPRG1, PRSS3, MGME1, B3GNT7, LY96, PATZ1, NPIPB7, RHOT1, CALHM3, PCNX1, LAX1, NUFIP1, TRIM44, EEF2K, RCL1, ZNF766, FAM111B, PPP3CA, KIF5B, BDH1, ELOVL5, PNPLA8, YY1AP1, GDPD5, PNPLA6, ROPN1B, FMOD, MND1, JAK1, RBM15, GIMAP8, CD3D, IPO7, GNGT2, VIM, SERPINB9, EDAR, LYZ, CBX8, RAP1GDS1, SERTAD3, TXK, YWHAG, CNOT10, CD28, SLAIN1, ARRDC2, CFAP126, DTWD2, MAP2K3, NUTM2F, ZNF831, GRID1, C5orf15, FRMD8, SUCLG1, MAPRE2, ARFGAP3, ARMC1, DNMT3A, E2F3, PDS5B, DAG1, DYNC2I1, IFI6, HS3ST1, SBK1, SELENOT, DUSP5, CTIF, TLE3, JAKMIP1, CALM1, ARL5A, KLF12, ERICH6, TRPM5, CBX7, SEC61B, CD58, SLC16A5, ADA, EPG5, ZBTB44, ODF1, IER2, RPSA, ERMN, PLAAT4, PLCB2, ITPRIPL1, MGAT5B, SEC24B, RGS13, CYRIB, GRAMD2B, ZNF248, CEMIP2, NIPA1, PSD2, GZMM, SLC2A3, CDK17, WSB1, OR5B21, BRD1, FOXO3, DENND2A, NARF, CCL16, NAA40, AMPH, KCNJ1, TIAL1, PRSS38, PTGER3, CD200R1, EFHD2, GNG8, NCAPG2, FBXO32, CRB2, GLS, ACSM6, ITPKB, RPLP1, ISOC1, SRSF1, RDM1, MYBL2, CPSF6, FBXL20, CKAP4, PTP4A2, TTC6, PTPN18, ATP8B1, C2CD5, CD300LB, MCM5, ENPP6, CUTC, ADGRF3, C3orf38, STIM2, NPEPPS, RNF138, CLEC18C, UFL1, IER5L, TRAPPC8, RNF112, FAS, FAM114A2, MFSD1, PHF21A, ZBTB20, CCDC18, SLAMF1, AKAP7, SMARCE1, CSE1L, ZRANB1, CERK, HKDC1, TENT5C, PTS, PCMTD1, DRD3, TAGAP, APOBEC1, MTIF3, CRTAP, TRIM69, COX20, GJD3, LIN7C, GGCT, DYNC1LI1, CRELD2, IVNS1ABP, TIPE1, FAM78A, VXN, XPNPEP3, MKLN1, TPK1, AGPAT5, MFSD6L, RPS15A, SLC35F5, MBD5, IL31RA, UCK1, ST18, CHCHD5, ANKRD26, SERPINB1, SLC15A4, NFATC2, KDM7A, UTP15, PLAC8, F10, TLE4, LIM2, HMGN4, AMD1, GPD1L, RXRA, GNPDA1, CST5, PDCL3, FAM177B, KIAA0232, PTGDS, COL4A1, ITPR2, AKAP13, HIKESHI, SUSD3, PRR14, TBC1D19, HES6, TRAF6, ZFP90, SPRY4, GPR88, CNST, GFPT1, SLC19A1, ENDOD1, SNX6, JAK2, GPRIN3, HMGN2, ATXN1, CHMP4B, IL17RA, MTCL3, SLC49A4, SLC35F1, EMSY, ALDH1A3, OTULINL, RPL21, FANCE, ACSL5, GIMAP4, ARIH1, IDNK, C5, PRF1, FUT5, CXXC5, GZMA, HK2, S100A6, RIPOR1, NAA35, CARD8, NIPBL, IRF8, NMBR, SYTL2, NICN1, STOM, ZC3H12A, MPPED1, SLC38A1, RPP40, COL6A3, WDFY4, RNH1, MVB12B, TOM1, UBE4B, TBC1D31, USP46, TNFAIP8, CHD7, GTF2A1, MRPS26, RIOK2, DNAJC5B, FUCA2, ARHGAP12, ACBD3, RFX1, ACP7, SORL1, GGTLC1, MBNL1, S100B, RPS20, SP2, RAB10, CLIC4, RAB7A, GABARAPL2, CEP85L, IGLL5, HEATR6, TRAPPC9, OSGIN2, EPS15L1, ZDHHC11, GIMAP6, XKR6, PARP11, SP100, TOB2, RTTN, AMER3, UST, MAPK14, CX3CR1, MRPL36, JUN, CCDC200, MRPL17, MLNR, VPS26C, TNFRSF1B, SLC25A17, CAMKMT, C12orf76, RTCA, TRIM43B, PDCD1, GAPT, KIR2DS4, GPA33, ANXA1, XYLT1, RREB1, TLE6, MAP3K1, GTF2F2, TRIM35, DDX1, EVA1C, SIRPG, CFAP58, KAZALD1, ANKRD44, ARPC1A, RFPL1, SHQ1, PCDHGA1, ERI1, SLC25A19, FKBP4, CD83, ADAMDEC1, BMP8B, ZNF629, SNX13, RLN1, ABT1, DARS1, PLXNA1, HERPUD1, PFKFB3, SELPLG, B4GALT5, NEU3, SLC14A1, NUP93, GPR61, GBP5, UTS2, TMEM216, YWHAB, ARMC9, TMEM176B, KLHL36, SLC1A3, HS3ST3B1, MOB3A, EBLN1, SLAMF6, DCUN1D1, ACVR1, NLRP2, RETREG1, NT5C1B-RDH14, VANGL2, ZNRF2, FAN1, SMARCA2, ADD3, SLC41A1, FGF14, WIPI1, FLACC1, DYRK1A, SH3TC2, SUB1, ARL3, MSTO1, TBKBP1, PDE5A, DYNLRB2, LNX2, DDX6, TRAF3IP3, WDR89, ASRGL1, NPAS1, CD69, HOXC4, LYRM7, PLGRKT, TET2, PPA2, ADGRE5, PTH1R, KBTBD8, ATP8A1, H4C8, GFI1, CDCA4, SLC12A2, PDP1, ANKRD55, SMU1, SDR39U1, SPEF2, AACS, KBTBD6, APOD, NOLC1, MRGPRD, WEE1, TARS3, PHLDA1, ATF3, PRRC1, DOP1B, AURKB, PREP, UPP1, SPEN, ST6GAL1, ZSWIM4, CCNYL1, C11orf24, CANT1, PHB1, STARD13, EPC1, TMEM14A, CCR4, NOCT, ATP9A, PRAC1, JAM3, ZNF184, ANKRD9, DDIT4, SRCAP, ZNF23, FKBP6, KRTAP5-2, VCP, MZF1, E2F6, FASLG, ZBTB14, GTSF1L, EXOC2, SNRNP35, TSPEAR, HECA, MED4, BIRC2, SESTD1, TMEM65, ZBTB18, TPP2, CDC123, RBPMS2, UNC93B1, USP44, UBAC1, RNF19B, RABGGTA, KLF9, GMPS, CRTC3, IRF2BP2, CCR8, DEK, FCHSD2, BNIP3, ANKRD31, LETM1, NAPG, NEUROD2, ZDHHC8, CHSY1, PTPN12, BFSP2, ITGA5, CTHRC1, PAK2, PSMC4, DEGS2, PKDCC, WWOX, SPMIP3, SLC30A1, MDM4, RBX1, GNLY, MBLAC2, RNF168, GPIHBP1, CCDC7, GPCPD1, PPP1R2, SUCLG2, SFSWAP, TRIT1, RABGEF1, AOAH, MRPL1, CCDC90B, SOX8, HNRNPLL, ZNF217, CLEC2D, DNAL4, PACSIN2, IL23R, TARS1, RAC2, TNFRSF19, TCAF1, KIFAP3, ADCY3, CYTH4, FCGR3A, ZNF496, IRF2, DPP7, TRMO, BOLA2, MBD2, MEOX1, CDYL2, CCL3L3, WRNIP1, RRP1B, CA6, KCNH8, AQP3, ST8SIA4, FBXO8, RPS12, KMT2E, WDR19, SLC12A7, PRKACB, DPP9, AMHR2, TNFSF14, MRPL58, NDFIP1, DNAJB5, PRKCE, BMI1, KIF2A, NCOR2, LITAF, RHOBTB2, OOEP, TESC, TBX21, TMEM167A, STX2, ADORA3, CRYGS, DGCR6L, RAPGEF6, TMEM177, TNIP3, TCAF2, PDGFRA, PPP2R1A, THEM4, MTFP1, EEF2, RUNX3, NIPAL1, SNX32, CPQ, FCGBP, GPR19, RNASET2, MRPL46, CFAP418, HELZ, B4GALT1, DERL1, WNT7A, NEFH, TRIM52, GALR1, HAVCR1, NRGN, PICALM, NEDD9, IQGAP1, SOST, HDAC11, ZNF706, ZFP36L1, IL17REL, GGTA1, LRRC8C, LDLRAP1, LBH, RAB18, HPCAL1, SGCG, MREG, EZH2, TMPRSS13, PELI2, TMEM45B, RRS1, LIAT1, FBXW11, HAPSTR1, MMADHC, UBL3, EBF1, BICD2, SULT1A3, ADAM28, GLG1, ARHGAP5, ZNF556, IL20, MRPL14, NBPF15, PLEKHF1, CD300A, TXN2, ADAMTS17, ZFAND6, HMGB1, UQCRC2, HIPK3, XRN1, MAP4K3, PTGDR, TMC3, FCGR2B, PPP4R2, TBC1D5, LGALS3, CPOX, EPM2AIP1, GNRHR, PCF11, CCNI, KCNA3, CTCF, ATP6V0E1, BACH2, NBPF10, GNPNAT1, GOLGA6L7, ANXA6, IFNW1, GRK5, ENAH, CSK, PGRMC2, CUL4A, NIPSNAP1, TRPM1, SFRP5, SLC38A2, TCL1A, CCDC83, UPK3B, CALB2, WNT9A, BBS9, ICAM2, GLB1, CYP51A1, AGRP, PROP1, SLC24A4, GRAP, SIRT4, MDGA1, KLF13, DPH5, PARP15, METTL21A, TMEM230, MYLIP, OR1J2, ARL4C, CCR7, SLC46A2, BICRA, INAVA, CTDSP2, NECAP1, MT1A, COL6A2, POLR3K, HNRNPA1L2, ABCB1, AP5S1, ACSL6, CPLX2, ZDHHC18, GORASP2, CCDC88C, RGCC, LRP8, SLFN11, TENT4A, SINHCAF, RNF144A, NKX2-2, HPCA, ERAP1, TNFSF4, LINGO2, EFL1, LSM14A, NUP210, MALT1, PIM3, RAD23B, NEMP2, ZFP36L2, LHFPL7, STAT4, PSMG2, MPHOSPH6, ASB1, TIAM1, KDM8, LINGO3, GOLGA5, C5orf58, GBP3, THG1L, PDLIM7, DYSF, PDIA4, ZNF692, TGDS, SLC35A4, C14orf132, LRFN1, SPACDR, CHST12, KLF6, RSPH3, KLHDC10, IFNG, XTBD1, PROC, DUXA, HHEX, NOC4L, DHX34, CMIP, UBALD2, TTF2, ASL, TGIF2, GOSR2, DNAJB8, ABAT, ZNF12, RTL6, PCBP3, DISP1, SHLD1, METTL4, POLR2A, ARID5B, TUBB2A, IFNAR1, ZCCHC14, NOS2, ZNF395, ACTR3, ZNF236, SERPINH1, DCP1B, ZNF565, RNF38, HSBP1L1, YTHDF3, NANS, EIF3A, TOX, FAM209B, LRRC8D, FECH, CHST2, KRT2, CAP1, FOXK1, CD2BP2, LMNB1, PDK1, TMCO1, CASP12, GRAPL, IFNL3, CASP4, CCDC180, CPED1, CHRNA9, CTSC, B4GALNT4, DYM, CCL18, TALDO1, PALD1, CDC25B, CD44, ANKRD11, NARS2, PRKCA, AMZ2, ACKR3, TRIM62, KBTBD7, OTUD1, DCUN1D5, AKAP1, UBP1, FHIP2A, IGFBP3, GALNT9, DIS3L2, DDX10, MANBA, CALML3, CAMK2G, SP140, ZNF883, KDM4C, SLC9D1, NR1D1, NIPAL3, MRTFA, KIF3A, XBP1, LRATD2, RAPSN, KIZ, KCTD7, RRP1, C19orf47, IKZF2, PIK3C2B, EIF2AK1, MYSM1, PLLP, OR2T5, CD2, FLVCR2, RAP2B, CTLA4, HCAR1, RIN3, RPN1, SP3, NFKBIA, MED27, BTLA, CBLB, DNAJB12, ANKRD46, NDUFV2, CYSTM1, SLFN12, DDAH1, ARC, CITED2, NAIF1, RPL24, TGS1, PLIN3, SACK1F, UTP11, UBASH3B, LSM4, LBR, ITGAM, NAPEPLD, MACROH2A1, MTURN, TM4SF18, SP1, C1orf53, TAMM41, ICE2, GLDC, POU3F2, PDCD6IP, RUMY2, LMF2, KIF21A, NFAM1, FAF2, POU5F1B, DAPK3, DLL1, PRP4K, PARP8, RPS14, TEX29, LTBP2, CNOT6, THBS4, MAN1C1, SCIMP, ZBTB7A, IMPA2, APOBEC3G, NPIPB15, TMEM18, IL12RB1, GSG1L, C9orf40, TGFBR1, TSPAN2, OXR1, NSFL1C, PAQR7, AKTIP, RHEX, WNT7B, SPCS3, LRFN3, EAPP, ZDHHC19, LRRK1, PPIL4, C7orf25, CFAP299, ARHGAP32, GIMAP7, PDS5A, CCDC88B, H1-1, EPS15, PTPN2, CIPC, NAB1, TIMM29, MRPL28, HES1, MORN3, LSAMP, CFDP1, TGFB2, CYP2A7, OAZ2, PDHX, BAZ1A, FLYWCH2, WAPL, NDUFC2-KCTD14, FOS, KLHL9, TRAF1, FAM53A, SESN3, NLRP6, NIN, MUL1, CCS, NBPF8, ELAVL1, MCL1, TRAPPC11, ZC3HC1, IL7R, IGIP, PURB, MFNG, SKOR1, IER5, CCDC32, CLMB, FOSL2, TAB2, CHRNA1, BATF, IGH, STAMBP, TMEM161B, NAA38, MRPL45, AZIN1, EIF4A2, TNN, APOL2, UBE3C, HSPA1A, NEURL1B, MICAL3, IFT57, HMG20A, KNSTRN, TMEM106B, NEMF, ARHGAP35, PRXL2C, SH3GLB1, SEL1L, CD180, SLC17A5, ZMAT3, PDGFB, XYLB, LDHA, SLC6A3, AUH, MEX3C, FAAH, ZNF280D, REP15, GNA12, BCL7C, EIF3F, CKS2, TCP10L, HACL1, TBX1, ANP32B, MYO10, SEC62, GPR132, FAM241B, TNFRSF10A, VDAC1, H6PD, BRF1, F11R, TUT4, CBS, TBC1D16, KLRC4-KLRK1, GLI4, ODAPH, ITPR1, WDR75, RPL37A, ZNF777, TTC7B, ANKDD1A, FASTKD2, ELOVL4, KDM5B, FAM76B, SLFN5, WIPF1, PIGV, MYH9, SLC52A1, ATP6V1B2, UBC, ICOS, DUSP6, QRSL1, UCP3, ATP6V0A1, PLEKHO2, CDC7, SLC35C1, PRDX6, KCMF1, SIGLEC10, POP1, PITHD1, NGRN, ADIPOQ, ZNF337, NCK2, EBF4, DTNB, COQ2, NBAS, STAC2, TTLL1, LRRC43, GPR25, TXNRD1, SERINC5, PLXNC1, ZNF79, RAB35, DMXL1, FNDC3A, GZMK, TEX44, HHIPL1, SDE2, DMAC1, PRNP, MAN1A2, RUBCN, ITM2B, NPTX1, FLOT2, SPTLC2, SKI, TSPAN15, CD226, FXYD4, TMEM201, IL26, SMIM13, FNDC10, MYC, ERAP2, SCRG1, PTPN4, CRACDL, MSI2, WNT11, AKIRIN2, CD34, DCHS1, CXCR4, KLHL33, TNFAIP3, SLC35B1, RICTOR, POC1B, CST11, EED, U2AF1, AGAP5, KCNIP1, GPD2, SLC25A38, ERGIC1, CHIT1, SLC25A24, SETD3, INSIG1, HACE1, ARHGAP25, GLRX3, TNS4, DCAKD, PAK4, FAM8A1, PSMF1, TCL1B, VSX1, RNF157, FXYD6, AK2, MYO1B, USP3, PTMA, CDC42EP3, TANC2, OSTF1, TREML2, CA13, CRYAA, GLRX, ASAP1, FGFBP3, EIF4EBP1, METTL2B, ASGR2, DUSP22, GBP1, TMX1, PDE9A, FGD3, EIF3L, CFAP95, RPL39L, ATG101, TRIM7, ETS1, WAC, DYNLL2, UBE2J1, PLEKHF2, ISG20, MAP2K6, TTC39C, RMND5A, RNASE12, SNAP25, MARS2, CCSER2, SMAD7, IL24, MAN2A1, CRYGN, INAFM1, CDC27, MXD3, ZC3H12D, ARHGEF18, GPATCH4, ZNF778, DYNC1H1, TMBIM6, SAXO6, HRNR, IL10RA, CARD11, ALG14, SLC9A9, SFT2D3, PRKCQ, RMP64, ZNF429, SGMS1, ADK, C16orf96, MOB2, CELA3B, ZNF724, SYNE3, KHDRBS1, URB2, HELQ, NRROS, CDK5RAP1, LMBR1, ZNF652, BARD1, BUD13, TBC1D22A, SLAIN2, SH3RF3, ENTPD6, PPP1R15B, VEPH1, RNF223, CIMIP2B, FBXO38, CELF2, MSL1, FAM187B, ZNF287, HLA-DQA1, ZNF80, MCM9, SOD1, SNRPB, SIGLEC9, CES4A, TMEM35B, ERCC6, GPR68, NF2, RCSD1, ARF6, DDI2, RABEPK, PPA1, ZNF136, MAP7D1, HIVEP2, LRIG2, TMEM185B, TICAM1, GLTP, SEC11A, CCL3, LRRC8B, OSBP, GPR65, ZNF599, ZNRF3, MRPS5, SPOP, EDEM2, CWC27, ITM2C, PMS2, EFCC1, PTPRC, DGUOK, MAP2K2, DIPK1A, FBRSL1, GRHPR, ZNF648, AMN, CACNA1A, C1GALT1, NOL6, CA4, HIF1A, CHRAC1, GYPE, TOMM20, N4BP2, CRPPA, BCR, CYP1A2, GOLGA6L4, RASA4, EML4, GAB2, KLF10, VAV1, SYPL1, COA7, MRPL55, KLHL6, ZNF787, SLC39A13, LSR, DCAF4, GPR155, UBE2N, TAC4, HERPUD2, CYGB, LIPI, PPARD, MEAF6, TNIK, ARHGAP11B, SPAG9, ZNF594, PGBD2, NR4A3, DOHH, LAMA3, SUN5, SPAG6, VPS53, CD300E, HNRNPDL, CISH, NUP42, IRF2BPL, NME4, DUSP2, NT5M, PRORP, OR2B2, LRRC37A, ZMYM5, HRH2, CLU, ECI2, CSNK1D, MYOM1, SEMA7A, SLC2A11, GALNT3, ANAPC16, SLC10A7, MED10, ZNF143, DEF6, TIGIT, ALOX5AP, MYL9, GDF11, RPP21, XPNPEP1, ZNF518B, ZFP69B, SNAP47, FCGR2C, ZNF606, FAM20C, CYTH1, EIF4E3, RMI2, ZBP1, AP5B1, TRIM2, IFT54, PSMD7, ATG16L2, PEBP4, KLRC1, RAP1GAP2, C19orf12, YPEL5, FBXO15, AP1G1, KLHL5, SCGB1A1, SPRN, CERS4, ZNF35, TSPAN32, IL6R, C1orf159, YTHDF2, TBC1D14, OR52B2, ZBTB11, COA6, RUFY1, EEIG1, CTBS, LOXL4, MYADM, COX7C, HEMK2, CDC5L, TULP4, FBXO21, ASXL2, DNAJB6, ADGRG1, AFG2A, ZCCHC2, LYPD3, OVOL1, FGD2, LCN12, TRDMT1, YWHAE, NDUFB4, TMSB10, ZNF592, CMTM6, ODC1, PTGIS, TESPA1, FKBP5, S1PR1, GOLGA6L9, METRNL, TNFRSF14, NACC2, C2orf42, EGLN2, ALLC, FBXW2, HYLS1, ELOA, SMARCC1, HNRNPF, ACKR5, ZNF253, CD300C, OCM2, GRIN1, PTGER2, PAPOLA, PCBP1, TMEM123, KBTBD13, RPSA2, DNAJC12, CD6, PUM3, MAP4K4, PLEK, DLEU7, SIK1, BTG1, LMX1B, ZFAND2A, SMN1, SPAG4, NBPF9, PIK3IP1, ZBTB10, BCL2L11, ARHGEF19, CHN1, DNAJB1, HLA-G, HIVEP1, MAU2, ARL14EP, COQ7, GPR15, POMZP3, PCP4L1, GPR6, QDPR, TSTD3P, RFX2, SRGAP2B, CCNE1, H2AZ1, CHST15, ZNF541, CD5, FBXO33, RNF187, TMCC1, MEF2D, ADAMTS6, UBE2D2, DDX47, TRAT1, BLM, CCL5, NEIL3, TBC1D3G, SOCS3, C12orf75, DNAH1, BRPF3, PTGES2, RNF135, ATP5MC1, TUBB1, ATP1A3, BCL2A1, NINJ2, AP4E1, MTRF1, SCUBE3, CD7, GLIS2, ALG8, ATP6V1C1, DRAP1, TRPA1, TANK, PGM2, REEP5
